Paper: PMC9950129
Source: Rummagene, which extracts columns of genes from supplementary tables. Genes are given as human symbols even where the study used another organism, and not in the table's order.

Column: 41420_2023_Article_1370.nxml--Human_gene
Caption: process of pyroptosis, scientists redefine pyroptosis as a form of Gasdermin-mediated programmed cell death [**1**]  The expression and function of GSDM family members in breast cancerGSDMAGSDMBGSDMCGSDMDGSDME
Genes (5): GSDMB, GSDMA, GSDMD, GSDME, GSDMC
